Paper: PMC11103961
Source: Rummagene, which extracts columns of genes from supplementary tables. Genes are given as human symbols even where the study used another organism, and not in the table's order.

Column: 13287_2024_3731_MOESM2_ESM.docx-0-Gene
Genes (10): VCAM1, CYP1A1, IL10, NLRP3, CXCL12, IL6, KITLG, CASP1, IDO1, PYCARD
